Paper: PMC11481176
Source: Rummagene, which extracts columns of genes from supplementary tables. Genes are given as human symbols even where the study used another organism, and not in the table's order.

Column: ADVS-11-2405975-s001.docx-0-Gene
Genes (13): CD44, DDX17, ENO1, GPI, HK1, LDHA, PFKP, PGK1, PKM, POU5F1, PROM1, SOX2, THY1
